Paper: PMC9192469
Gene lists read by software from the paper's tables and supplementary files (Rummagene). Names were converted to human gene symbols, whatever the organism studied; row order is not kept.

Column: 431_2022_Article_4455.nxml--Unnamed_2
Caption: OI [36]. Inheritance of the most frequent types of OI is autosomal dominant (type **1**)  Primary osteoporosis: pathways involved, conditions, genes involved and inheritance. Adapted from El-Gazzar et al. [13]. OI: Osteogenesis Imperfecta. Clinical types of OI: I mild (OI 1,14,16), II perinatal lethal (OI 2,7,8,9), III severe (OI 3,6,7,8,9,10,11,13,14,15,16,17,18,19,20), IV moderate (OI 4,5,7,11,12,14,15,17,19)GenesCOL1A1-COL1A2SERPINH1ARCRTAPBMP1IFITM5ADSP7TMEM38BCREB3L1SEC24DMBTPS2WNT1TENT5A (FAM46A)SMAD3CCDC134PLS3P4HBXYLT2PYCR1TNFRSF11ATNFRSF11BNOTCH2MMP2-MMP14
Genes (20): AR, BMP1, CCDC134, CREB3L1, CRTAP, IFITM5, MBTPS2, NOTCH2, P4HB, PLS3, PYCR1, SEC24D, SERPINH1, SMAD3, SP7, TMEM38B, TNFRSF11A, TNFRSF11B, WNT1, XYLT2
